Paper: PMC11648655
Source: Rummagene, which extracts columns of genes from supplementary tables. Genes are given as human symbols even where the study used another organism, and not in the table's order.

Column: pnas.2402847121.sapp.pdf-6-Gene_name
Genes (11): DDX50 DHX57 DDX27 EIF5B GNL3 ANKRD17 FTSJ3 HNRNPU GTPBP4 DDX18 HNRNPCL3

Column: pnas.2402847121.sapp.pdf-7-Unnamed_1
Genes (10): SECISBP2 RBM26 MAK16 MPHOSPH10 RRP7A LARP1 NOP2 NUCLEOLIN TSR1 REXO4

Column: pnas.2402847121.sd01.xlsx-Dataset_S1-Supplementary_Dataset_S1_Datasets_used_for_DPR_NPM1_and_G3BP1_interactome_analysis; pnas.2402847121.sd01.xlsx-Sheet1-Lee_2016_GR50_SAINT_score_0_9_gene_names; pnas.2402847121.sd01.xlsx-Sheet2-Lee_2016_GR50_SAINT_score_0_9_gene_names
Genes (129): KPNB1 CHCHD2 HNRNPH1 PSME3 USP10 RPS14 RPS25 DDX3X CMAS RPN1 XRCC5 MOGS GCN1 RPS19 POP1 TNPO1 PABPC4 RPS3A ABCF1 RPS5 PTCD3 SRPK1 ATXN2L VDAC1 LBR CLPX SFPQ DDX5 PCBP2 GIGYF2 RPS2 HNRNPUL1 RPL15 IGF2BP1 NUCLEOLIN RBM26 U2AF2 HNRNPR LARP7 YTHDF2 NPM1 UBE2O LRPPRC NAP1L4 EIF5B PHB2 RPLP0 RPS18 MYBBP1A RPS8 PRRC2C MRPS9 RBM39 ILF3 GTF3C2 G3BP1 WDR77 POLDIP2 ECPAS TSR1 G3BP2 YBX1 C1QBP HNRNPA1 ATP1A3 YTHDF3 NAP1L1 RPS4X YBX3 ATAD3A RPL22 PHB1 LONP1 RPL6 DHX57 SRRM2 IMMT PABPC1 HNRNPAB PTBP1 ZC3HAV1 SRRM1 IRS4 DHX9 RBMX FXR1 PRRC2A HNRNPU DDX17 RPS16 SNRNP200 FBXO21 PRMT1 LSM14B DHX15 DHX30 SNRPA1 MEPCE LARP1 DARS2 RBM14 RCC2 RIOK1 XRCC6 UBR5 IPO7 DDX3Y RPS9 PRMT5 CCT4 IGF2BP3 TTN RPS11 UBAP2L DDX21 NONO RPS3 MATR3 SSB RPS17 SYNCRIP GTPBP4 HNRNPD CAPRIN1 SERBP1 DDX1 MARCKS RBM10 NCBP1

Column: pnas.2402847121.sd01.xlsx-Dataset_S1-Unnamed_2; pnas.2402847121.sd01.xlsx-Sheet1-Lee_2016_PR50_SAINT_score_0_9_gene_names; pnas.2402847121.sd01.xlsx-Sheet2-Lee_2016_PR50_SAINT_score_0_9_gene_names
Genes (147): SRRM1 LBR ABCF1 YBX1 PARP1 DAP3 DDX3X RPL32 RPL13 MEPCE DHX9 RPS17 RPL30 NOP2 RPS9 RPL21 MOV10 RPL3 RPL10A PRRC2A FXR1 HNRNPF RPS13 RPL8 RPL18 RPS19 RBM10 DDX1 DDX21 RPS3 RPL18A FXR2 RPLP0 PPIA AKAP9 MYBBP1A YBX3 RPL12 SRRM2 ATXN2L G3BP1 IGF2BP2 RPS4X MRPS5 RPS24 MRPS2 DDX17 LACTB G3BP2 POLDIP2 PRRC2C IGF2BP3 MATR3 PABPC4 HNRNPH1 HNRNPD RPL5 DDX5 MTDH PPIB RPL27A SYNCRIP NPM1 RPL10 RPS7 RPL22 HNRNPUL1 HNRNPM RPL4 EIF5B RPS2 DHX15 HNRNPA3 VDAC1 NUCLEOLIN PTBP1 MRPS27 UBE2O RPL7 CSNK2A2 RPS18 MRPS18B NONO DDX18 NAP1L1 DDX3Y HNRNPA1 RBM14 LARP7 RRBP1 ZC3HAV1 EIF2S3 NAP1L4 RBMX RPS3A RPL13A CDAN1 RPS8 SNRPA1 RPL7A RPL15 CSNK2A1 CAPRIN1 PPIF MRPS7 IGF2BP1 CKAP5 PABPC1 KPNB1 MOGS SET MRPS31 HNRNPR DCAF1 MRPS9 MRPS35 XRCC5 USP10 FMR1 CMAS NMNAT1 DHX57 DHX30 SFPQ RPL11 IPO7 ILF3 NUFIP2 PTCD3 RPL9 UPF1 MRPS22 HNRNPC RPS6 RPL14 RPS16 RPS11 SERBP1 PRKAR2A SRSF1 PCNT RPL6 LARP1 C1QBP TOP1 RPS25 RPS20

Column: pnas.2402847121.sd01.xlsx-Dataset_S1-Unnamed_4; pnas.2402847121.sd01.xlsx-Sheet1-Lee_2016_PR_GR50_Suppressors_48_viability_gene_names; pnas.2402847121.sd01.xlsx-Sheet2-Lee_2016_PR_GR50_Suppressors_48_viability_gene_names
Genes (66): SERBP1 DDX17 NUP205 DNAJA1 MRPS22 U2AF2 RBM10 MEPCE PCBP2 RBMX ATXN2L USP10 RBM14 PTBP1 SNRPA1 XRCC6 XRCC5 TOP1 ABCF1 IPO5 RIOK1 DHX9 PPIA MRPS35 SRSF6 CSE1L NUCLEOLIN TSR1 SFPQ XPO5 DHX30 LONP1 CCT4 PTCD3 POP1 DAP3 LRPPRC IGF2BP1 PHB1 SRRM2 HNRNPUL1 RCC2 SSB MRPS27 LYAR PPIB PABPC1 RBM26 KPNA2 PRMT1 TARDBP RPS3 RPN1 MOV10 YTHDF1 IPO7 FXR1 PARP1 TRAF2 EIF5B YBX1 DDX1 NMNAT1 ILF3 NPM1 UBR5

Column: pnas.2402847121.sd01.xlsx-Dataset_S1-Unnamed_6; pnas.2402847121.sd01.xlsx-Sheet1-Lee_2016_PR_GR50_Enhancers_25_viability_gene_name; pnas.2402847121.sd01.xlsx-Sheet2-Lee_2016_PR_GR50_Enhancers_25_viability_gene_name
Genes (21): SNRNP200 IRS4 ATP1A3 LARP1 NAP1L1 TNPO1 RPS2 G3BP1 RPS5 KPNA4 CAPRIN1 HNRNPH1 UBAP2L HNRNPAB HNRNPA1 XPO1 KPNB1 NOP2 SYNCRIP HNRNPC SRSF7

Column: pnas.2402847121.sd01.xlsx-Dataset_S1-Unnamed_15; pnas.2402847121.sd01.xlsx-Sheet1-Mitrea_2016_NPM1_interactome_from_pull-down_gene_names; pnas.2402847121.sd01.xlsx-Sheet2-Mitrea_2016_NPM1_interactome_from_pull-down_gene_names
Genes (132): MRPS5 RPL7L1 POP5 HP1BP3 POP4 DDX31 GAR1 LIN28B CENPC BRIX1 DDX21 GNL3 PUM3 RRS1 ZFP62 PPAN GLYR1 MAK16 DDX10 REXO4 C1orf35 RPP40 XRN2 NPM3 ZNF668 RBM34 RPL10A GNL2 NOC2L RIOX2 RPL23A RPL3 PELP1 POP7 RPL8 RPL13 MKI67 TENT4B RPL27 DDX56 RBM28 RSL1D1 RPL17 NIP7 ZNF800 RPP25 RPF1 DNTTIP2 RPP14 DHX33 RPLP0 RPL5 USP36 NMNAT1 RPL4 MYEF2 RPP25L NPM1 BUD13 LYAR RPS3A RPLP2 RPL37A ILF3 RPL18A RSL24D1 NOP16 DDX27 SENP5 RPL26L1 NUCLEOLIN GZF1 MRPL43 NOP2 RRP8 RPS8 SPTY2D1 RPS13 NVL RPS24 RPL12 RPS26 RPL36AL RPL13A RPF2 RMP64 RPL19 RPL7A URB1 RPS9 HNRNPM DDX51 DDX24 H2AC11 RPL14 FYTTD1 LARP1 ZNF22 EPB41L5 SURF6 MYBBP1A RPL7 ASH2L HNRNPCL1 NSA2 RRP1B SCML1 LLPH RPL3L HJURP DDX18 FMR1 PES1 KRI1 DDX54 SDAD1 NOC3L H2AX RPL35 GTPBP4 FTSJ3 NIFK NSD2 TEX10 NOL12 NOP53 RPL6 RPP38 CENPV MPHOSPH10 RPL15 POP1

Column: pnas.2402847121.sd01.xlsx-Dataset_S1-Unnamed_18; pnas.2402847121.sd01.xlsx-Sheet1-G3BP1_interactome_BioGRID_1LTP_2HTP_gene_names; pnas.2402847121.sd01.xlsx-Sheet2-G3BP1_interactome_BioGRID_1LTP_2HTP_gene_names
Genes (134): RPL35 RBMS1 MYC RPL10 CTTNBP2NL SOX2 ATXN2 EP300 FMR1 TOP3B MCM7 MEX3B TP53 MCM2 RIGI APOBEC3B PES1 EIF3B CNOT1 TSLIG3A GIGYF2 ZC3HAV1 AGO2 EMD FZR1 EDC4 SQSTM1 SIRT6 PRKAA2 HSPA9 RPS20 BTF3 KCND3 SERBP1 ZC3H7A UBAP2L CPEB4 MKI67 FUBP3 SRRT SPOP TARDBP CELF1 CSK RAD21 ATXN2L YWHAB RASA1 HDAC2 PRRC2A ZEB1 CALML5 RNF43 FAF1 FAF2 MEN1 YTHDF2 FXR1 VIRMA WWP2 UPF1 RPS23 PRRC2C DHX36 DOT1L ESR1 EIF3G ELAVL1 NEDD8 PPIA USP13 DDX3X HDAC6 PIN1 SFN RPS6 YWHAE IGF2BP3 EIF3A LARP4 LCK TNRC6B VCP EIF4G1 ZRANB1 PRKN EIF3I PUM1 STAU1 YTHDF3 MAP4K2 RPS6KB2 SH3RF2 EIF4E UNK NPM1 RPS27L PRMT1 USP5 IGF2BP1 CSDE1 CNOT2 UBAP2 OTUD4 PABPC1 EIF3L MCRIP2 RNF113A MAP4K3 R3HDM1 HNRNPA1 ARMC5 HELZ DDX6 YTHDF1 UBQLN2 CAPRIN1 USP10 CIT FXR2 SND1 LSM14A IL7R IGF2BP2 NUFIP2 EIF2AK2 FLNB TRIM25 G3BP1 IBTK YBX1 RNF125 PABPC4 KIF23

Column: pnas.2402847121.sd01.xlsx-Dataset_S1-Unnamed_20; pnas.2402847121.sd01.xlsx-Sheet1-Human_SG_proteome_from_RNAGranuleDB_Tier1_Gene_names; pnas.2402847121.sd01.xlsx-Sheet2-Human_SG_proteome_from_RNAGranuleDB_Tier1_Gene_names
Genes (279): PSPC1 SERBP1 SRSF3 MEX3A AQR POM121 AGO2 ILF3 TNPO1 DAZAP1 MEX3D PARN HABP4 MSI2 RPS6KB2 RTCB SRP68 YBX1 MSI1 DDX1 WDR62 ATXN2L EDC4 HSPB1 PKP3 PXDNL HNRNPH1 RNASEL KPNA3 R3HDM1 PURB RPS6 TNPO2 MARS1 EIF3A CELF1 LSM14A HNRNPUL1 QKI ZFP36 RBM17 RECQL PABPC4 IGF2BP3 RPS3 ZBP1 YTHDF3 SMN1 RPS6KA3 KPNB1 FNDC3B PARK7 SRP14 PABPC1 UPF1 SEC16A PRKRA RBM42 APOBEC3G MAGED1 RBFOX2 EIF4A1 EIF3E TDRD3 RPTOR YARS1 UBAP2L TAF15 BCCIP PARP12 PRRC2C NFX1 CELF2 CSDE1 SRSF9 RBM15 MCRIP2 OAS2 EIF2AK2 NELFE DDX3X CCAR1 EIF3H SRP9 UBQLN2 R3HDM2 CPEB1 DZIP1 EIF4G3 PFN1 ATXN2 EIF4B FUBP1 RBMS2 THOC2 PRRC2A DHX33 MBNL1 TNRC6B ADAR TOP3B ADD1 FUS ASCC3 MTOR FASTK SPAG5 AGO1 GIGYF2 CCDC124 HDAC6 NUP205 MOV10 TRIM56 LUZP1 ANG RPS11 PKP1 DDX6 SYNCRIP DHX36 CDK1 RC3H2 NUFIP2 DUSP12 EPRS1 ZC3H11A EIF3C RNF214 OTUD4 PUM2 FBL EIF4G1 YTHDF2 CPEB4 FUBP3 RBM25 FAM120C LARP4B MKRN2 DDX21 RPS6KB1 RIGI G3BP1 DROSHA FAM120A SF1 HNRNPA3 PCBP1 PCBP2 PARG RPS19 NCOA3 XRN2 RACK1 LSM12 HNRNPA1 PARP14 KARS1 SNRNP200 SLBP RBM4 PUM1 CD24 EIF4E UBAP2 PNPT1 HNRNPK METAP2 BICC1 DHX30 NKRF RAN AHSA1 HNRNPDL SMAP2 EIF5A EIF4H LSM14B IPPK USP10 KPNA2 IFIH1 TRAF2 PEG10 SMG6 EIF3I HSPD1 KHDRBS1 SRSF1 SAFB2 NRG2 EIF4A3 PATL1 STRAP SRSF7 KIF1B RPS3A CCN1 RBMX GLE1 SRSF5 SECISBP2 TNKS STIP1 GRSF1 IBTK PAX1 ZCCHC3 LARP4 PTBP3 ABCF1 OASL TIAL1 XRN1 CDC37 TSC2 CASC3 YBX3 DDX3Y CIRBP PQBP1 RPS24 EIF3L ZC3H7B SAMD4A MCRIP1 RO60 DAZAP2 ZC3HAV1 EIF3G EIF3D ASCC1 RBMS1 TARDBP TRA2B IGF2BP2 EIF3J YTHDF1 AKAP9 PIWIL4 PAK4 FMR1 DHX57 CAPRIN1 CALR STAU2 NOSIP RTRAF LIN28B EIF4G2 ENDOV RBM14 POC1B KHSRP KPNA1 PARP15 FXR2 FXR1 TSLIG3A XPO1 RC3H1 EIF3B H4C1 TUT4 ELAVL1 UTP18 OGG1 IGF2BP1 PRRC2B TRIM25 NOLC1 TIA1 PPP1R8 G3BP2 TRIP6 EIF4A2 HNRNPAB SND1

Column: pnas.2402847121.sd01.xlsx-Dataset_S1-Unnamed_22; pnas.2402847121.sd01.xlsx-Sheet1-Human_nucleolar_proteome_from_StenStröm_et_al_2020_only_enhanced_and_supported_nucleolar_localization_gene_names; pnas.2402847121.sd01.xlsx-Sheet2-Human_nucleolar_proteome_from_StenStröm_et_al_2020_only_enhanced_and_supported_nucleolar_localization_gene_names
Genes (397): DCTN6 HDHD3 NOL10 AEN RPL26L1 NUCLEOLIN GON7 ANAPC11 NKRF KNOP1 RPL34 KRR1 NAA10 CCDC137 PHF2 TMA16 RRP8 COX7A2L NFKBIE HECTD1 BRIX1 FGF5 WDR36 RPL3 MKI67 ZCCHC9 TWIST2 CDKN2A C1D RRP36 RESF1 NOC2L PDCD11 URB1 DDX23 CPNE3 CHD7 RDM1 NLE1 FANCD2 EIPR1 YAP1 MUS81 SLBP SMG6 MBIP LRWD1 SPC24 DCAF1 TAF1C H1-2 DDX18 AATF METTL22 CEP85 PUM3 IQSEC1 STOX1 TOP1 NLK DPH6 PES1 TTF1 INO80B PINX1 ATXN1 ERGIC2 GLI2 WDR55 EEF1D ZNF146 RSL1D1 DDX21 OSBPL3 NOAZFP APTX H1-10 SETMAR UTP18 ZNF354A IFI16 WDR33 NOP53 COIL MIF4GD MAPKBP1 ZNF593 LIN28B POLR2F REXO4 DCAF13 POLR1G ZNF419 NOP58 TIAM2 EXOSC10 MAK16 RRP12 TRIM41 PARP2 PIM1 PHF6 RRN3 SESN1 BYSL UTP4 PAX2 SENP3 POP7 GRWD1 YWHAE POLR1F CMAS FAM204A ZNF507 CHCHD1 ZNF554 AFF4 UTP14A NPM1 EXOSC8 DIMT1 GNL2 KRI1 ZNF692 ZNF800 SIRT7 SUMO1 DMXL1 DOLK GNL3L CDK4 DHX33 FOXJ2 NOP16 PNKP NVL CDCA7L SUZ12 SETD7 ELL3 DDX56 EBNA1BP2 NOP2 PELP1 NUFIP1 DNTTIP2 SIX1 NMD3 CCDC86 NCAPD2 RPL13 UTP3 RNMT BMS1 CTSB RPS27A TAF13 MED27 EMG1 SMAD2 RMP64 LDB2 RRP1 SMC2 URB2 WDR82 NOM1 SNAPC1 PYM1 RPL29 ZNF16 FOXL2NB WDR74 UBTF DDX55 LRRC23 GAR1 INO80E RPF1 SUB1 BTBD10 DNTTIP1 EXOSC9 PARP10 RAD51 EXOSC5 GNL3 AIRIM ESRRA SRFBP1 FBLL1 NSUN5 DDX50 DYNC1I2 RBM34 RPS27L TCOF1 NIP7 RPS19BP1 CENPH RPL8 BOP1 NOC3L PWP2 CFAP97 IMP4 IMP3 FAM133B GZF1 RPS26 BMAL2 NIFK RGCC AXIN1 DDX31 EXOSC2 FANCG MCM10 WDR3 FOXM1 PTPN11 RPL10A HMGN2 ETV4 YY1 NUDT16 CDV3 UPF3B DDX47 MOB2 UTP20 LLPH NOL8 SURF6 HJURP RBM28 MPHOSPH6 HMGA2 ZNF300 NOVA1 TRAF6 NOC4L DDX28 MPHOSPH10 PAK1IP1 FTSJ3 C8orf34 RPL9 RBBP5 NFIC TRMT10A SDAD1 POLR1B LDOC1 UBE2N CPS1 RPAP2 PRDM5 SF3B3 FBL SPG11 EWSR1 ZNF771 PYCARD DKC1 RPL19 PHLDA1 TAF4B FAM32A NUSAP1 CNTNAP5 LYAR SENP5 PIN4 NFIB NUB1 POLR1E ATP5MJ ZSCAN26 EMX1 RRP1B MAD2L1BP ZNF404 FEN1 MRTO4 SPDEF PNO1 ORC4 ARID5A GTF3C1 ANG RIOX2 C12orf43 XRN2 DDX11 NOP56 FAM193B NRIP1 TAF1B ZNF622 INTS4 ZNF444 NTRK3 NRG2 POLR1H TAOK2 EN2 CDCA8 POP1 PPID HOXD9 SPTY2D1 NOLC1 MNDA GTPBP4 LEO1 SPATS2L L3MBTL3 ADAR RPL4 THUMPD3 BUD23 RPF2 RPL5 DEPDC1 GPATCH4 PTPN6 MDN1 NSA2 DUX4 EN1 SMARCA5 SAPCD2 ATF3 HEATR1 NOL7 THYN1 RBM19 NOL6 RBL2 MTUS1 UTP15 PSPC1 RIOX1 STK24 ANKRD18A RGS12 TULP3 ILF3 NIN APEX2 UTP6 RSL24D1 E2F8 NHEJ1 NOP14 IP6K1 TBL3 DDX52 POLR1A RPS3A PRMT6 ZNF577 TMEM217 ELAVL1 MYBBP1A UBLCP1 ZCCHC7 MAGED2 NAT10 SELENBP1 USP36 PDIA5 EID3 MACROD2 NOL9 RPP38 SURF2 KIF2A NOL11 RPL21 FAU SMARCB1 TMX1 BRF2 HOMEZ GET3 TRA2A TANK GORAB RRS1 FOXA1 TSPYL1 NONO BRWD1 CAMK4
